Paper: PMC11444025
Source: Rummagene, which extracts columns of genes from supplementary tables. Genes are given as human symbols even where the study used another organism, and not in the table's order.

Column: Datasheet1.pdf-0-Symbol
Genes (19): CA2, F13A1, SELENBP1, YBX3, SIAH2, UBE2O, FPR2, TMEM158, TMOD1, OSBP2, C4BPA, RIOK3, BSG, MIMS2, LAIR2, PROS1, LYPD2, IL32, MKRN1

Column: Datasheet1.pdf-1-TRIM58
Genes (18): TNS1, RHOC, CD52, OCIAD2, ACRBP, BIN1, NFIX, CSF2RB, ALAS2, HSPA1B, PTGR3, RNF123, ZNF185, ITGB3, PAQR8, RAP1GAP, VCF1, STRADB

Column: Datasheet1.pdf-2-CD163
Genes (19): LYZ, STOM, PLEK2, BCL2L1, MPP1, DNAJC30, GP1BB, RPIA, MPL, MIX23, IGF2BP2, CHST12, SRPRB, PLSCR1, NAMPT, MCOLN1, ABHD14A, CHCHD10, OR2W3

Column: Datasheet1.pdf-3-SLC4A1
Genes (18): C12orf57, SELENOM, TGFA, THEM6, EPB42, CD3G, SLC25A37, SYNJ2BP, CRIP2, AKR1C3, ESAM, WDR26, TREML1, HBE1, EIF2AK1, TNFRSF13B, PITHD1, GLRX5

Column: Datasheet1.pdf-4-EPB41
Genes (20): RAB3IL1, SLC7A5, ALOX12, GP9, ZNF763, PFKFB3, GFUS, TPGS2, RANBP10, H2BC21, DMTN, SNCA, SDCBP, FBXO7, GADD45A, FBL, JAM3, HEMGN, SNRPF, HSD17B8

Column: Datasheet1.pdf-5-CARM1
Genes (20): TFDP1, ANXA3, SLC22A4, GNAQ, SORT1, ETS2, GYG1, METTL5, MAL, ANKRD9, PTCRA, PF4V1, PVRIG, NSUN7, TMIGD3, GK, CTNNAL1, CHLSN, ACSL1, ALPL

Column: Datasheet1.pdf-6-CLEC1B
Genes (20): EPAS1, FECH, FRMD3, TCEA3, RBM38, ADIPOR1, TMEM140, CEACAM1, LIN7A, RPF2, DNAJA4, HSPE1, BCL3, CRISPLD2, DAB2, LY6G6F, ITGA2B, TOMM7, SOCS3, RAB2B

Column: Datasheet1.pdf-7-FOXO4
Genes (19): KLRB1, CYP1B1, JUNB, MMD, TSHZ3, USP10, IRAK3, MICAL2, LIME1, SERPINB1, SIGLEC5, PGD, HOMER2, NFE2, HBD, RPS28, SOS1, H3C10, NCR3

Column: Datasheet1.pdf-8-TUBB1
Genes (20): NT5M, RPS23, PHTF1, TSEN54, CDKN2D, LRWD1, STK33, DCAF12, FCGR1A, ESPN, CA1, HINT1, SLC26A8, SLC22A15, BPGM, PGS1, BNIP3L, RPL23, RFX2, JAK1

Column: Datasheet1.pdf-9-SEMA4A
Genes (20): ADGRG3, B4GALT5, LAPTM4B, TSPAN9, FURIN, GZMK, XK, SELL, GRAMD1A, XPO7, FLOT1, CMTM5, DPM2, CLDN5, TBC1D22B, TLR2, FFAR2, LAX1, SESN3, TENT5C

Column: Datasheet1.pdf-10-CLEC4E
Genes (19): ODC1, POR, AHSP, CD27, SLC2A3, PXYLP1, ANKRD22, EPSTI1, C1QB, HLA-DOA, MMRN1, CHST13, AQP10, FOXO3B, GMPR, IL4R, SKAP1, CXCR1, CTDSPL

Column: Datasheet1.pdf-11-GYPB
Genes (19): BCL6, H2BC5, RPS18, H2AJ, TRIM22, CSRNP1, CD79B, MCEMP1, GRINA, IFIT1B, HCAR2, MAOA, AP5B1, RPL26, SLC6A8, KCNJ2, ADM, SPIB, NLRC4

Column: Datasheet1.pdf-12-PTPRCAP
Genes (19): OLAH, RNASE2, KRT1, CMBL, MMP9, LILRA5, RPS3A, VPREB3, DAAM2, SIPA1L2, IL18R1, TPST1, CASP5, OSM, IL7R, ARHGEF40, RNF24, MCTP2, DYSF
